Paper: PMC11751369
Source: Rummagene, which extracts columns of genes from supplementary tables. Genes are given as human symbols even where the study used another organism, and not in the table's order.

Column: 41398_2025_Article_3235.nxml-Table_2-rCRS
Genes (5): MT-ND2, MT-ND3, MT-ND5, MT-CO3, MT-CYB
